Paper: PMC12120064
Gene lists read by software from the paper's tables and supplementary files (Rummagene). Names were converted to human gene symbols, whatever the organism studied; row order is not kept.

Column: 41467_2025_60208_MOESM4_ESM.xlsx-Supplementary_Data_2-Unnamed_2
Genes (598): AARS1, ACO2, ACTB, ACTG1, ACTL6A, ACY1, ADARB1, ADK, ADORA2A, ADSL, AHI1, AK2, AKAP1, AKAP5, ALKBH1, ANAPC7, ANPEP, APOO, APRT, ARL6IP1, ARRB2, ASPM, ATF6, ATG16L2, ATP2A2, ATP5F1B, ATP5MG, ATP6V0B, ATP6V0E1, ATR, AURKA, AURKB, B4GALT1, BACH2, BCAT2, BCL11A, BCL6, BCL7B, BFAR, BIRC3, BLM, BMP6, BMPR1A, BNIP3L, BRCA1, BRWD3, BUB3, CAD, CALR, CAMK2D, CAMP, CARMIL2, CBFB, CBLB, CBX5, CCDC50, CCL18, CCL2, CCL21, CCL27, CCL3, CCL4, CCM2, CCNB1, CCNF, CCR1, CCT3, CD180, CD33, CD36, CD40, CD48, CD52, CD53, CD55, CD7, CD74, CD79A, CD79B, CD86, CDC123, CDC25B, CDC25C, CDCA2, CDH1, CDK2, CDK4, CDK5, CDK7, CDK9, CDKL3, CDKN1C, CDKN2D, CDKN3, CEACAM1, CELSR2, CENPE, CENPF, CENPN, CENPW, CEP152, CEP55, CEP57L1, CETN3, CHAF1A, CHEK1, CKS1B, CKS2, CLINT1, CLPP, CNOT9, COL6A3, COL7A1, COPS4, COPS5, CORO1A, COXFA4, CRIP2, CSTB, CSTF3, CTLA4, CTPS1, CTRL, CTSB, CTSL, CXADR, CXCL8, CYB5A, CYCS, CYP51A1, CYRIA, CYTIP, DAB2, DAD1, DAXX, DCAF7, DCK, DCTD, DCXR, DDB1, DDB2, DDIT3, DDX11, DEK, DENND2D, DENND3, DENND6A, DGKD, DNA2, DNAJC19, DNAJC2, DNMT1, DOCK7, DPF2, DPYD, DUSP5, DUT, DVL2, DYRK4, E2F1, E2F4, EEIG1, EI24, EID3, EIF1AX, EIF2B2, EIF2S2, EIF3B, EIF3E, EIF3H, EIF4A2, EIF4EBP1, ELF4, ELOB, ENAM, ENO1, EP300, EPHB4, ETS1, ETV6, EWSR1, EXOSC5, EXT2, F2RL2, F5, FABP5, FAM9C, FANCA, FAR1, FASTKD4, FBL, FGFR3, FH, FLI1, FOXN3, G6PD, GABBR1, GABPA, GALE, GAPDH, GART, GBE1, GCC2, GGCT, GINS2, GIPC1, GLA, GLRX, GNAI3, GNAS, GNGT2, GPHRB, GPR137, GPR160, GPX1, GSK3B, GSPT1, GSS, GSTM4, GSTT1, HACD2, HADH, HBE1, HCFC1, HDAC1, HDGF, HHEX, HIP1, HLA-DOA, HLA-DPB1, HLA-DQA1, HMBS, HMGA1, HMGB2, HMGN2, HMMR, HNRNPUL2, HP1BP3, HPX, HRAS, HS2ST1, HSP90AA1, HSPA1A, HSPA5, HVCN1, ICAM2, IDI1, IFI27, IFITM1, IFITM2, IFITM3, IFNGR1, IFNGR2, IGBP1, IGF2BP3, IGF2R, IGFALS, IKBKB, IL13RA1, IL15, IL15RA, IL2RG, ILF2, IMPDH1, ING4, INPP5D, INTS2, IRAG2, IRF6, IRF8, ISG15, ITGB2, ITK, ITM2B, ITPR3, JPT1, KCNH2, KIF11, KIF14, KIF23, KLF10, KLHL14, KLHL5, KNL1, KPNB1, KTN1, LAMTOR3, LCP1, LDHA, LIG1, LIMK1, LMNB1, LNPK, LRR1, LRRC41, LRRK1, LTB, LTN1, LY6E, LY6G5B, LY86, LYL1, MAD2L1, MAG, MAP2K1, MAP2K2, MAP3K12, MAP3K5, MAPK13, MAPK14, MAPK3, MAPK7, MAT2A, MAZ, MCF2, MCL1, MCM2, MCM4, MCRS1, MCUB, MDH1, ME2, MED28, MELK, MERTK, MEST, MFSD11, MGST2, MIF, MKI67, MLF2, MLH1, MMP1, MMP2, MPO, MRPL11, MSH2, MSH6, MTA2, MTFR2, MTHFD2, MYBL1, MYC, MYH9, MYL6, MZB1, NAA40, NAMPT, NCAPH, NCF2, NDUFA1, NEIL3, NEK2, NEK3, NFKB2, NFKBIA, NFYA, NLK, NME2, NMT1, NOP2, NOP56, NR3C1, NSD2, NT5DC4, NTHL1, NUDT9, NUP153, NUP210, OS9, PA2G4, PAK2, PARP1, PASK, PBK, PBX3, PCNA, PDGFRA, PDIA4, PEA15, PECAM1, PES1, PGAM1, PGD, PGRMC2, PHB2, PIF1, PIK3C3, PIK3R2, PKMYT1, PKN2, PLCG2, PLCXD1, PLEK, PLK4, PLSCR1, PLXNB1, PMAIP1, PNP, POGLUT1, POLA2, POLD1, POLD2, POLE, POLG, POU2F2, PPM1A, PPM1D, PPM1G, PPP1R9B, PPP2R5C, PPP2R5D, PPP4C, PRDM15, PRELID1, PRKAR1A, PRKCB, PRKDC, PRP4K, PRPS1, PSMB4, PSME1, PSME3, PTBP1, PTCD1, PTGS1, PTMA, PTPN13, PTPN2, PTPN6, PTPRE, PVRIG, RAB4A, RABIF, RAC1, RAD1, RAD21, RAD23A, RAD23B, RAD51C, RAD54L, RAD9A, RAG1, RALA, RALY, RAN, RASSF6, RBL1, RBPMS, RBX1, RCC1, RCSD1, RIC1, RIT1, RPA3, RPL10, RPL11, RPL13, RPL41, RPS25, RPS5, RPS6KA5, RPS9, RRM1, RRM2, RUNX3, RUVBL2, SAMD1, SCAF1, SCAF4, SCD, SCNN1A, SDHB, SEC61A2, SELE, SENP1, SENP5, SET, SF3B4, SFPQ, SFRP2, SFSWAP, SGSH, SHC1, SHMT2, SIRAL1, SKA3, SKAP2, SLC1A1, SLC20A1, SLC25A3, SLC29A1, SLC2A5, SLC39A14, SLC9A5, SLFN11, SLX1A, SMAP2, SMN2, SNX22, SOCS1, SOCS5, SORL1, SPIB, SREK1IP1, SRSF7, SSBP1, SSR3, ST13, ST6GALNAC5, STAT1, STAT2, STK24, STK3, STK38, STK39, STRIP1, SUB1, SULT1A4, SUMO1, SUSD6, SYNC, SZRD1, TACC1, TACC3, TAF10, TAF15, TAF1D, TAF6, TANK, TAP1, TAX1BP1, TBC1D22A, TCF12, TFCP2, TFRC, TGDS, TGFB3, THADA, THOC6, TIE1, TIMP3, TK1, TLK2, TM4SF1, TM7SF3, TMED1, TMEM223, TMEM39B, TMEM41B, TNK2, TOE1, TOMM6, TOP2A, TOP2B, TPI1, TRAF2, TRAF3, TRAM1, TRIM28, TRIP10, TRPM7, TSPAN7, TTC21A, TTK, TUBA1A, TUBB, TUBG1, TXNIP, U2AF2, UBA1, UBE2A, UBE2S, UBE3C, UBL5, UCK2, UGP2, UHRF1, UQCRB, UROS, USP1, USP6, VBP1, VCL, VNN2, VRK1, VRK2, WARS1, WAS, WEE1, XDH, YWHAQ, YY1, ZC3H7A, ZFP36L1, ZFP36L2, ZNF24, ZNF608

Column: 41467_2025_60208_MOESM5_ESM.xlsx-Supplementary_Data_3-Supplementary_Data_3_Filtered_genes_shown_in_Fig_1a
Genes (20): BCL7B, CDC25B, CDKN1C, CEACAM1, DCTD, DDIT3, DYRK4, HADH, HCFC1, IMPDH1, MLLT11, PASK, PGRMC2, POLG, RABIF, SLC20A1, STK24, TUBA1A, VBP1, YWHAQ
